Paper: PMC6418160
Source: Rummagene, which extracts columns of genes from supplementary tables. Genes are given as human symbols even where the study used another organism, and not in the table's order.

Column: 41598_2019_Article_40963.nxml--Annotated_Genes
Caption: current smoking status at a Bonferroni adjusted genome-wide significance level (P < 10−7) (Table **3**)  Genome-wide significant CpG sites (P < 10−7) for smoking versus never smoking in lung adenocarcinoma samplesVPS52; RPS18SNORD30; SNORD29; SLC3A2; SNORD31; SNORD28; SNHG1SNORD46; RPS8; SNORD38AMYO1GGAS5; SNORD78; SNORD76; SNORD77; SNORD44; SNORD79RPS16ZFP28RPL12; LRSAM1; LRSAM1CYP1A1CYP1B1HIPK2CELSR3
Genes (7): CELSR3, CYP1A1, CYP1B1, HIPK2, MYO1G, RPS16, ZFP28

Column: 41598_2019_40963_MOESM1_ESM.docx-10-Gene
Caption: calculated and analyzed methylated (M) and unmethylated (U) intensities for low-quality samples (M < **1**)  Supplement
Genes (31): AHRR, ATP5ME, CAMTA1, CMSS1, CYP1A1, EHMT1, FILIP1L, INF2, JAG2, KIF26B, MYO1G, NSD1, PAG1, RASSF5, RPL13, RPL23, RPL23A, RPL28, RPL3, RPL35, RPLP2, RPS18, RPS8, RXRB, SFXN5, TCF7L2, TRIM2, VPS52, XPNPEP1, XXYLT1, ZBTB7A
